Paper: PMC5870012
Gene lists read by software from the paper's tables and supplementary files (Rummagene). Names were converted to human gene symbols, whatever the organism studied; row order is not kept.

Column: jad-62-jad170531.nxml--Biomarkers
Caption: with clinical AD or with multiple indicators of AD pathology in our studies (see **Table 5**)  Summarization of most reported biomarkers from our studiesclusterincomplement C3FGGAPOEPPYα2Mα-1-antitrypsinFCN2TTR
Genes (6): FCN2 TTR PPY FGG CLU APOE
